Source: Rummagene, which extracts columns of genes from supplementary tables. Genes are given as human symbols even where the study used another organism, and not in the table's order.

Genes (1263): AATF, ADNP, ADNP2, AEBP1, AEBP2, AFF1, AFF3, AFF4, AHCTF1, AHR, AKNA, ANKZF1, APP, AR, ARHGAP35, ARID3A, ARID4A, ARNT, ARNT2, ARX, ASCL1, ASH1L, ASH2L, ATAD2, ATF1, ATF2, ATF3, ATF4, ATF5, ATF6, ATF7, ATOH7, ATOH8, BACH1, BACH2, BATF2, BATF3, BAZ1A, BAZ1B, BAZ2A, BAZ2B, BBX, BCL11A, BCL11B, BCL3, BCL6, BCL6B, BCLAF1, BHLHE40, BHLHE41, BMAL1, BMAL2, BNC2, BPTF, BRD8, BRPF1, BTAF1, BUD31, CAMTA1, CAPN15, CARF, CARHSP1, CASZ1, CBFA2T2, CBFA2T3, CBFB, CBL, CBX2, CC2D1A, CDKN2A, CDX1, CEBPA, CEBPB, CEBPD, CEBPG, CEBPZ, CERS2, CERS4, CERS5, CERS6, CGGBP1, CHAMP1, CHD5, CIC, CIRSR, CITED1, CITED2, CIZ1, CLOCK, CNBP, CNOT7, CNOT8, CREB3, CREB3L1, CREB3L2, CREB3L4, CREB5, CREBBP, CREBL2, CREBRF, CREBZF, CREM, CRTC2, CSRNP1, CSRNP2, CTBP1, CTBP2, CTCF, CUX1, CUX2, CXXC1, DBP, DDIT3, DENND4A, DLX1, DLX2, DLX5, DLX6, DMAP1, DMRT2, DMRTA2, DMTF1, DNLZ, DNMT3A, DNMT3B, DRAP1, DZIP3, E2F1, E2F2, E2F3, E2F4, E2F5, E2F6, E2F7, E2F8, E4F1, EBF1, EBF2, EBF3, EBF4, ECSIT, EDF1, EGR1, EGR2, EGR3, EGR4, ELF1, ELF2, ELF4, ELK1, ELK3, EMX1, EMX2, EN1, EN2, ENO1, EOMES, EP300, EPAS1, ERF, ERG, ESRRA, ESRRG, ETS1, ETS2, ETV1, ETV4, ETV5, ETV6, EWSR1, FBXW7, FEV, FEZF2, FLI1, FLYWCH1, FOS, FOSB, FOSL1, FOSL2, FOXA1, FOXC1, FOXC2, FOXD1, FOXD2, FOXD3, FOXF1, FOXF2, FOXG1, FOXJ1, FOXJ2, FOXJ3, FOXK1, FOXK2, FOXM1, FOXN2, FOXN3, FOXN4, FOXO1, FOXO3, FOXP1, FOXP4, FOXQ1, FOXS1, FUBP1, FUBP3, GABPA, GABPB1, GAS7, GATA1, GATA2, GATA3, GATA6, GATAD1, GATAD2A, GATAD2B, GBX2, GCFC2, GLI2, GLI3, GLIS1, GLIS2, GLIS3, GMEB1, GON4L, GPBP1, GPBP1L1, GRHL1, GRHL3, GSC, GSX1, GTF2H4, GTF2I, GTF2IRD1, GZF1, HBP1, HCFC1, HCLS1, HDAC1, HDGF, HELZ, HES1, HES4, HES6, HESX1, HEY1, HEY2, HEYL, HHEX, HIC1, HIC2, HIF1A, HIF3A, HINFP, HIRA, HIVEP1, HIVEP2, HLF, HLTF, HLX, HMBOX1, HMG20A, HMG20B, HMGA1, HMGA2, HMGB1, HMGB2, HMGN5, HNF4G, HNRNPAB, HOPX, HOXA1, HOXA10, HOXA11, HOXA13, HOXA2, HOXA3, HOXA4, HOXA5, HOXA7, HOXA9, HOXB2, HOXB3, HOXB4, HOXB6, HOXB7, HOXC10, HOXC11, HOXC12, HOXC5, HOXC6, HOXC9, HOXD1, HOXD10, HOXD11, HOXD13, HOXD3, HOXD4, HOXD9, HR, HSF1, HSF2, IFI16, IFT57, IKZF1, IKZF2, IKZF4, ILF2, ILF3, INSM1, INSM2, IRF1, IRF2, IRF3, IRF5, IRF7, IRF8, IRF9, IRX1, IRX2, IRX3, IRX5, JARID2, JAZF1, JDP2, JUN, JUNB, JUND, KAT7, KCNH8, KDM1A, KDM5A, KDM5B, KDM5C, KLF10, KLF11, KLF12, KLF13, KLF15, KLF2, KLF3, KLF4, KLF5, KLF6, KLF8, KLF9, KMT2A, KMT2B, KRABD4, L3MBTL1, L3MBTL4, LCOR, LEF1, LHX2, LHX6, LHX9, LITAF, LMO1, LMO4, LYL1, LZTFL1, LZTR1, LZTS1, MAEL, MAF, MAFB, MAFF, MAFG, MAFK, MAPK8IP1, MAX, MAZ, MBD1, MECOM, MECP2, MEF2A, MEF2B, MEF2C, MEF2D, MEIS1, MEIS2, MEIS3, MEOX2, MESP1, MGA, MIDEAS, MIER1, MIER2, MIER3, MITF, MKX, MLLT10, MLX, MLXIP, MMP14, MNT, MNX1, MORC2, MORC3, MORC4, MRRF, MSC, MSL3, MSRB2, MSS51, MSX1, MSX2, MTA1, MTF1, MTF2, MXD1, MXD4, MYB, MYBL1, MYBL2, MYC, MYCL, MYCN, MYNN, MYPOP, MYRF, MYT1, MYT1L, MZF1, NAT14, NCOR1, NEUROD1, NEUROD2, NEUROD6, NFAT5, NFATC1, NFATC3, NFATC4, NFE2L1, NFE2L2, NFE2L3, NFIA, NFIB, NFIC, NFIL3, NFIX, NFKB1, NFRKB, NFX1, NFXL1, NFYA, NFYB, NFYC, NHLH1, NHLH2, NKRF, NKX1-1, NKX2-1, NKX2-2, NKX2-5, NKX3-2, NOAZFP, NOLC1, NOTCH1, NOTCH2, NOTCH3, NOTCH4, NPAS2, NPAS3, NPAS4, NPAT, NR0B1, NR1D1, NR1D2, NR1H2, NR1H3, NR2C1, NR2C2, NR2E1, NR2F1, NR2F2, NR2F6, NR3C1, NR3C2, NR4A1, NR4A2, NR4A3, NR5A2, NRF1, NRK, NSD2, OLIG1, OLIG2, ONECUT2, OTP, OTX2, OVOL2, PA2G4, PATZ1, PAX1, PAX2, PAX3, PAX6, PAX7, PAX8, PAXBP1, PBX1, PBX2, PBX3, PCGF2, PCGF6, PEG3, PFDN1, PGBD1, PHF1, PHF2, PHF20, PHF21A, PHF5A, PHTF1, PHTF2, PITX1, PITX2, PKNOX1, PKNOX2, PLAG1, PLAGL1, PLAGL2, PML, POU2F1, POU2F2, POU3F1, POU3F2, POU3F3, POU3F4, POU4F1, POU4F2, POU6F1, PPARA, PPARD, PRDM1, PRDM10, PRDM12, PRDM13, PRDM15, PRDM16, PRDM2, PRDM4, PRDM8, PREB, PRKDC, PROP1, PROX1, PRRX1, PSMC3IP, PTTG1, PURA, PURB, RARA, RARB, RB1, RBAK, RBCK1, RBL1, RBL2, RBPJ, RBSN, RC3H1, RC3H2, RCAN1, RCHY1, RCOR2, REL, RELA, RELB, RERE, REST, REXO4, RFX1, RFX2, RFX3, RFX4, RFX5, RFX6, RFX7, RFXANK, RFXAP, RLF, RNF141, RNF4, RNF6, RORA, RORB, RPL7, RREB1, RRN3, RUNX1, RUNX1T1, RUNX2, RUNX3, RXRA, RXRB, RXRG, SALL1, SALL2, SALL4, SARNP, SATB1, SATB2, SCAND1, SCAND3, SCMH1, SCML1, SCML4, SCYL1, SHOX2, SIM2, SIN3A, SIX1, SIX2, SIX3, SIX4, SIX5, SIX6, SLC2A4RG, SLC30A9, SMAD1, SMAD2, SMAD3, SMAD4, SMAD5, SMAD7, SMAD9, SMARCA4, SNAI2, SNAPC4, SOHLH1, SOHLH2, SOX1, SOX10, SOX11, SOX12, SOX13, SOX15, SOX17, SOX18, SOX2, SOX21, SOX3, SOX4, SOX5, SOX6, SOX7, SOX8, SOX9, SP1, SP100, SP2, SP3, SP4, SP5, SP8, SPEN, SPI1, SREBF1, SREBF2, SRF, ST18, STAT1, STAT2, STAT3, STAT4, STAT5A, STAT5B, STAT6, STRN3, SUPT4H1, SUPT6H, TADA3, TAF10, TAF12, TAF1B, TAF1D, TAF4, TAF4B, TAF5, TAF5L, TAF6, TAF7, TAF9, TAF9B, TAL1, TARDBP, TBL1X, TBL1XR1, TBP, TBR1, TBX1, TBX15, TBX2, TBX21, TBX3, TBX5, TBXT, TCEAL1, TCF12, TCF15, TCF19, TCF20, TCF25, TCF3, TCF4, TCF7, TCF7L1, TCF7L2, TCFL5, TEAD1, TEAD2, TEAD3, TEAD4, TEF, TFAM, TFAP2A, TFAP2B, TFAP2C, TFAP2E, TFCP2, TFCP2L1, TFDP1, TFDP2, TFE3, TFEB, TFEC, TFIP11, TGIF1, TGIF2, THAP1, THAP11, THAP7, THOC1, THRA, THRB, TLX1, TOP2A, TOP2B, TOX2, TP53, TP73, TRAFD1, TRERF1, TRIM16, TRIM22, TRIM25, TRIM27, TRIM28, TRIM29, TRPS1, TSC22D1, TSC22D2, TSC22D3, TSC22D4, TSHZ1, TSHZ3, TSLIG1, TULP4, TUT4, TUT7, TWIST1, TWIST2, UBN1, UBP1, UHRF1, USF2, UTF1, VAV1, VAX2, VDR, VEZF1, WIZ, WT1, XBP1, YBX1, YBX2, YBX3, YEATS4, YY1, ZBBX, ZBED1, ZBED3, ZBED4, ZBTB1, ZBTB10, ZBTB11, ZBTB16, ZBTB17, ZBTB18, ZBTB2, ZBTB20, ZBTB21, ZBTB24, ZBTB3, ZBTB33, ZBTB34, ZBTB35, ZBTB38, ZBTB4, ZBTB41, ZBTB43, ZBTB44, ZBTB45, ZBTB47, ZBTB48, ZBTB49, ZBTB5, ZBTB6, ZBTB7A, ZBTB7B, ZBTB7C, ZBTB8A, ZBTB9, ZC3H11A, ZC3H12A, ZC3H12B, ZC3H12C, ZC3H12D, ZC3H14, ZC3H15, ZC3H3, ZC3H4, ZC3H6, ZC3H7A, ZC3H7B, ZC3H8, ZC3HAV1, ZC3HAV1L, ZC3HC1, ZC4H2, ZCCHC10, ZCCHC12, ZCCHC14, ZCCHC17, ZCCHC2, ZCCHC24, ZCCHC3, ZCCHC4, ZCCHC7, ZCCHC8, ZCCHC9, ZCRB1, ZCWPW1, ZDBF2, ZDHHC1, ZDHHC11, ZDHHC12, ZDHHC13, ZDHHC14, ZDHHC15, ZDHHC16, ZDHHC17, ZDHHC18, ZDHHC2, ZDHHC20, ZDHHC21, ZDHHC22, ZDHHC23, ZDHHC3, ZDHHC4, ZDHHC5, ZDHHC6, ZDHHC7, ZDHHC8, ZDHHC9, ZEB1, ZEB2, ZFAND1, ZFAND2A, ZFAND2B, ZFAND3, ZFAND5, ZFAND6, ZFC3H1, ZFHX3, ZFHX4, ZFP1, ZFP28, ZFP3, ZFP30, ZFP36, ZFP36L1, ZFP36L2, ZFP37, ZFP41, ZFP62, ZFP69, ZFP69B, ZFP82, ZFP90, ZFP91, ZFPM1, ZFPM2, ZFR, ZFR2, ZFX, ZFY, ZFYVE1, ZFYVE16, ZFYVE19, ZFYVE21, ZFYVE26, ZFYVE28, ZFYVE9, ZGPAT, ZHX1, ZHX2, ZHX3, ZIC1, ZIC2, ZIC3, ZIK1, ZIM2, ZKSCAN1, ZKSCAN2, ZKSCAN5, ZKSCAN7, ZKSCAN8, ZMAT1, ZMAT2, ZMAT3, ZMAT4, ZMAT5, ZMIZ1, ZMIZ2, ZMYM1, ZMYM2, ZMYM4, ZMYM5, ZMYM6, ZMYND10, ZMYND11, ZMYND12, ZMYND19, ZMYND8, ZNF10, ZNF100, ZNF106, ZNF107, ZNF112, ZNF114, ZNF117, ZNF12, ZNF124, ZNF132, ZNF133, ZNF134, ZNF135, ZNF138, ZNF140, ZNF142, ZNF146, ZNF148, ZNF154, ZNF160, ZNF169, ZNF177, ZNF18, ZNF180, ZNF182, ZNF184, ZNF189, ZNF195, ZNF197, ZNF2, ZNF20, ZNF200, ZNF202, ZNF205, ZNF207, ZNF211, ZNF212, ZNF217, ZNF219, ZNF22, ZNF222, ZNF224, ZNF225, ZNF226, ZNF227, ZNF229, ZNF23, ZNF230, ZNF232, ZNF233, ZNF234, ZNF236, ZNF239, ZNF24, ZNF248, ZNF25, ZNF250, ZNF251, ZNF254, ZNF260, ZNF263, ZNF264, ZNF266, ZNF267, ZNF268, ZNF273, ZNF274, ZNF275, ZNF276, ZNF277, ZNF280B, ZNF280C, ZNF280D, ZNF281, ZNF282, ZNF283, ZNF285, ZNF286A, ZNF287, ZNF292, ZNF3, ZNF30, ZNF300, ZNF302, ZNF304, ZNF317, ZNF318, ZNF319, ZNF32, ZNF320, ZNF322, ZNF324, ZNF326, ZNF329, ZNF331, ZNF334, ZNF335, ZNF337, ZNF33A, ZNF33B, ZNF34, ZNF341, ZNF346, ZNF350, ZNF354A, ZNF358, ZNF362, ZNF365, ZNF367, ZNF37A, ZNF382, ZNF383, ZNF384, ZNF385A, ZNF385B, ZNF385D, ZNF394, ZNF395, ZNF396, ZNF397, ZNF398, ZNF404, ZNF407, ZNF41, ZNF410, ZNF414, ZNF415, ZNF419, ZNF423, ZNF426, ZNF428, ZNF43, ZNF430, ZNF436, ZNF439, ZNF44, ZNF441, ZNF444, ZNF445, ZNF446, ZNF45, ZNF451, ZNF462, ZNF467, ZNF468, ZNF469, ZNF470, ZNF471, ZNF485, ZNF488, ZNF491, ZNF492, ZNF493, ZNF497, ZNF500, ZNF501, ZNF502, ZNF503, ZNF506, ZNF507, ZNF510, ZNF512, ZNF512B, ZNF514, ZNF518A, ZNF518B, ZNF521, ZNF527, ZNF528, ZNF532, ZNF536, ZNF540, ZNF544, ZNF548, ZNF551, ZNF552, ZNF554, ZNF555, ZNF557, ZNF558, ZNF559, ZNF560, ZNF561, ZNF562, ZNF564, ZNF565, ZNF566, ZNF567, ZNF568, ZNF569, ZNF57, ZNF571, ZNF572, ZNF573, ZNF576, ZNF577, ZNF580, ZNF581, ZNF584, ZNF585A, ZNF586, ZNF587, ZNF592, ZNF593, ZNF594, ZNF596, ZNF598, ZNF599, ZNF600, ZNF606, ZNF607, ZNF608, ZNF609, ZNF610, ZNF611, ZNF614, ZNF615, ZNF618, ZNF621, ZNF622, ZNF624, ZNF626, ZNF627, ZNF629, ZNF630, ZNF638, ZNF639, ZNF641, ZNF649, ZNF652, ZNF653, ZNF654, ZNF655, ZNF658, ZNF662, ZNF664, ZNF667, ZNF670, ZNF672, ZNF675, ZNF677, ZNF678, ZNF680, ZNF681, ZNF682, ZNF684, ZNF688, ZNF689, ZNF691, ZNF692, ZNF695, ZNF697, ZNF700, ZNF701, ZNF704, ZNF706, ZNF707, ZNF708, ZNF709, ZNF710, ZNF711, ZNF713, ZNF721, ZNF74, ZNF740, ZNF746, ZNF75A, ZNF75D, ZNF764, ZNF765, ZNF766, ZNF768, ZNF770, ZNF775, ZNF776, ZNF777, ZNF780A, ZNF780B, ZNF785, ZNF786, ZNF787, ZNF789, ZNF793, ZNF800, ZNF804A, ZNF805, ZNF821, ZNF823, ZNF827, ZNF83, ZNF830, ZNF837, ZNF839, ZNF846, ZNF85, ZNF853, ZNF862, ZNF875, ZNF91, ZNF92, ZNF93, ZNFX1, ZNHIT1, ZNHIT2, ZNHIT3, ZNHIT6, ZPR1, ZRANB1, ZRANB2, ZRSR2, ZSCAN16, ZSCAN18, ZSCAN21, ZSCAN25, ZSCAN26, ZSCAN29, ZSCAN31, ZSCAN4, ZSCAN9, ZSWIM5, ZSWIM6, ZSWIM7, ZUP1, ZXDA, ZXDB, ZZEF1, ZZZ3
Column: pone.0190001.s005.xlsx-Sheet1-S2_Table_The_gene_regulatory_network_used_as_a_reference_network
Caption: regulatory network used in this study is provided as part of the supplementary materials (**S2 Table**)  The gene regulatory network used as a reference network.(XLSX)  Click here for additional data file

Paper: PMC5963759
